Paper: PMC11492162
Gene lists read by software from the paper's tables and supplementary files (Rummagene). Names were converted to human gene symbols, whatever the organism studied; row order is not kept.

Column: mmc1.pdf-29-IBD_genes
Genes (10): HLA-DPB1 SLC51A FN1 SLC38A4 DUOX2 SLC6A4 SHISA9 HLA-DPA1 FAM3B PI3

Column: mmc1.pdf-29-UC_genes
Genes (10): SLC6A4 HLA-DPA1 PI3 CNTFR SLC51A ABCA12 DUOX2 SLC38A4 FN1 SHISA9

Column: mmc1.pdf-29-CD_genes
Genes (10): SLC6A4 ZNF385B FAM3B FN1 HLA-DPB1 HLA-DPA1 DUOX2 KHDRBS2 CD74 SHISA9

Column: mmc1.pdf-30-Gene
Genes (32): DUOX2 MUC2 HLA-DPB1 SI FN1 DUOXA2 SLC9A2 REG4 HLA-DPA1 LGR5 SATB2 IL6 LYPD8 IL18 CA4 IL1B SLC51A CXCL8 DEFB4A FAM3B IL32 SHISA9 TFF3 SLC6A4 CHGA IL23A VIL1 CA2 PI3 GAPDH TNF CA1
